Paper: PMC10684906
Source: Rummagene, which extracts columns of genes from supplementary tables. Genes are given as human symbols even where the study used another organism, and not in the table's order.

Column: fpls-14-1294551.nxml--Line; fpls-14-1294551.nxml--cenh3_mutant_line
Caption: changes, and two had three amino acid changes to the CENH3 coding sequence ( **Table 2**)  Analysis of genetic crosses between cenh3 mutant plants and CENH3 wild-type (WT) plantsRP32RP71RP156RP62RP68RP165RP25RP100RP104RP114RP23RP65RP31RP14RP67RP61RP82RP158
Genes (10): CDHR1, CLCC1, CLRN1, EYS, IFT172, MAK, NEK2, OFD1, TOPORS, TULP1
